Paper: PMC8883539 (part 2 of 2)
Source: Rummagene, which extracts columns of genes from supplementary tables. Genes are given as human symbols even where the study used another organism, and not in the table's order.

Column: 2020_260562_MADAN_TABS3_SUPPL.xlsx-TF1_ZRSR2_sh2_vs_Con_sh_Exp2-Gene
Genes (1988): CDC25C, DGAT1, PSMA3, SMARCC2, CIAO2B, SYAP1, HAX1, AXIN1, POLD3, TWF2, LAMP1, DNAH1, EML3, CTTN, STRAP, EHBP1L1, HNRNPK, JMJD8, SRPK3, NAA80, PTPN7, HSPA14, LZIC, NAA40, SLC5A6, NSMAF, PRPF8, GTF2IRD2, TIAL1, TRIOBP, CUL4A, CDK16, MTMR4, ADPRS, KLC1, BUD13, IREB2, RNPC3, MCM4, NUP160, DIS3L, CCND3, ZNF224, TMEM248, TOR1B, RPL24, ATP6V0A1, STAT6, RPL14, PNKP, PCNX3, SMAP2, RHAG, GZF1, MED24, PRKAB2, MED12, EDC4, DYNC1H1, ATP13A1, NIT1, TMPRSS4, FBXO11, ATXN2L, ZZEF1, AP5Z1, BAG6, SIRT7, PICALM, TRIP10, PSMC5, MZF1, GOLGA8N, PTDSS2, HNRNPD, PTS, INPP5K, CNPY2, GCFC2, RPS5, CUEDC1, TMEM165, TPRA1, NRBP2, PHF7, CPNE1, LDLR, SIDT2, FRA10AC1, KHNYN, SACK1D, KIFC2, LOC102724594, SIK3, ARPC5L, WWC3, PCM1, PABPC4, ARL2, RHOT2, OSM, ANKZF1, ACSM3, PRP4K, DDT, SLC27A5, DOCK2, CCNG1, IDH1, CCDC97, SLC9A3, FCSK, IMPDH2, TCF3, CPSF6, IKBKB, TONSL, LARP1, AKR1C2, ZNF512, SKP2, SF3A2, JARID2, HNRNPA2B1, ANKRD28, FURIN, STX3, OBSL1, CYB5D1, BCL2L12, DHX40, EIF3E, SF1, TMEM131L, FUBP1, SLC3A2, SLC9A8, USP19, RASGRP2, TLN1, NDOR1, RABGGTB, FST, SLC2A4, PGF, AP4M1, TSR3, MICOS13, YIPF2, IGHMBP2, LSS, DDX39A, DNTTIP1, HIP1R, CASP3, ADSS2, OTUD3, TBL3, NQO2, HSPH1, ARPC2, RNASET2, TRNAU1AP, ERI3, IRF7, MARF1, ADAM8, RBM28, GLA, KLHDC3, STK38L, DUS1L, SRSF10, LSM5, PYCR1, CMBL, MLLT1, MACROD1, PIGT, HELZ2, NPAT, CEP57, ECI2, CDKN1B, CALM3, MFSD2B, LARS1, MATCAP1, GTF2H3, BCL3, KAZALD1, WDTC1, UQCRC2, PPP2R2A, USP5, LAMTOR4, KRR1, APOL1, RPS29, FASN, YJEFN3, NPM1, CACTIN, PPIL3, PRMT1, INTS10, AKAP8L, GALE, NECAP2, TPM3, GCA, MED23, SMPD4, HDAC6, C11orf21, ETS2, SS18L1, DMTN, LRCH4, THAP7, ETF1, HEXD, NOTCH2, TNKS2, DMAC2L, CNN2, SETDB1, UNC13D, SRRM2, GRK2, HSF1, MST1, MAPRE3, DNLZ, CAPN10, ALS2CL, LUC7L, MTHFD2, CTSA, TSPAN4, RAB6A, TMEM175, SLC25A37, LRRC40, NAB1, CLK1, IZUMO1, TECR, CRNKL1, ZNF276, L3MBTL1, BAP1, SSB, RFNG, MACF1, E2F3, TESPA1, KIF19, SLX1A, EWSR1, NBN, RECQL4, EEF1A1, CASP10, PPRC1, MFN2, ZBTB17, MCCC2, LPCAT4, RGL2, ZNF461, TRIM28, PIP5K1A, CEL, MAN2C1, SNRPE, MKNK1, SSR3, SMYD2, TMEM129, SUZ12, NUP155, MAP4K2, ELAC2, YEATS2, PRKCD, GTF3C5, ELK1, LAMA5, DYNC2I1, DMTF1, PLOD1, ZMYND10, PIP4K2B, DOK2, STXBP3, EFEMP2, ENTPD4, TSN, DNA2, TTC14, EZH2, PFKL, GBGT1, SYTL1, TMEM120A, PUF60, EMG1, MAP3K11, MS4A2, IVD, THBS3, PLEC, SLC45A3, ZNF706, CCT3, ITGA4, TMC6, WRN, ZNF598, ZMYND8, ANAPC11, NDEL1, CCNJ, H3-3B, MAPK12, RASSF1, UTP20, TSPAN31, HLTF, GPHRB, ODC1, NUP85, FES, PPIF, PPP6R1, IQGAP3, PIGS, IKBKG, RARS1, GRINA, MSS51, MARCHF7, CDK11B, DDX11, C1orf35, HARS2, GRK6, CELF1, SMG9, PGAP3, GOLGA2, GINS4, TRMT1, LMO7, DERL2, GSDMD, SLC20A1, CHD6, HDAC1, CLDN15, DHRS1, MKS1, MAU2, PELP1, GMFB, GGT5, RNF146, SSBP4, YRDC, MFSD1, RPL13A, VASH1, CCDC43, SMPD2, ANKRD52, RAB44, DCTN6, MCM5, TFDP1, SETX, REX1BD, RPUSD1, SPACA6, LETMD1, MEF2B, CNOT1, ADAMTSL4, HJURP, STXBP2, CTRL, NECTIN2, PNRC2, SIRT5, USF2, SF3A3, PSMB7, WBP2, GGA3, GNB2, SSR2, ELP2, TMEM214, RAB24, PRPF19, CD37, SNAPIN, TENT4A, USP20, CPSF4, CNTRL, TMBIM4, SPAG5, ZMIZ2, GORASP1, GTPBP8, ZG16B, EIF3CL, ZMYM4, COA4, ICE1, LAMB1, PARP14, IRAK1, RPA2, SUGP2, SZT2, MCM7, PRMT2IP, ABCA2, C2CD2, SF3B4, SLC35E3, PIGG, FAM53C, ABCD1, LRPPRC, COMMD4, CCNE2, RPS2, POLR2B, INTS8, PIEZO1, DRG2, REEP4, EME1, FAH, HEBP2, ACTN4, CXXC5, LRRK1, RBIS, HSPA8, ZFAND2B, RHCE, CATSPER2, CAPN1, MTA2, GSE1, SLC25A11, MAST1, HMBS, FAM91A1, IFNGR2, PKD1, DDIT3, SLC33A2, FTL, SLC25A22, VBP1, VPS16, CCDC142, NOP9, NPIPA9, ARMH1, MAN1B1, CHFR, CAP1, RNF149, UGP2, CXCL3, MVD, PSMC3, PSMB1, PNISR, AP1G2, BNIP3, TMEM87A, NET1, CSE1L, FBXW5, SERBP1, MOB1B, GUSB, MYO19, SAMD4B, PWWP3A, PPM1M, PSAP, CARD9, SUPT16H, ALDH16A1, ZMYM3, ATP5MJ, GBP4, LY6E, CCDC22, TMX2, SLC44A2, HINFP, C1orf159, TJAP1, OGT, C8G, SUMF2, DCTN2, POFUT2, CFP, IDH3B, PCYT2, SMS, PGBD1, PRICKLE3, LRP8, CD46, RPP25L, IFT122, COG8, MICALL2, DNASE1, TSC22D4, CCDC137, CCNK, PDCD2, MISP3, GFUS, SCART1, HPS5, ZNF155, ULK3, EEF1B2, TOP2B, DNAJC19, PRRC2A, MYBL2, USP16, IQSEC1, UBAP2, OSBP, SLC25A39, DGKZ, BCL2L11, IRAK4, TRAF7, TANC2, GNL3, CCT5, BCKDK, ISCA1, NARF, RBM14, MMS19, SLC4A2, NPEPPS, MYO1C, VAV1, MED25, EIF1, ZNF419, RAB1A, ATP5F1B, POLR3C, STING1, EIF1AY, PNPLA6, ODF2L, ZNF284, AHCTF1, SRSF11, FNTA, CCM2, NADK2, HTRA2, E2F6, ARHGEF1, ZFYVE21, UQCC6, LXN, ANKRD27, WDR24, CAPNS1, SLC11A2, RPL27, RPS27A, ILF3, PRXL2B, CYBA, WDR18, ATP5F1D, PRDX3, NPRL2, METTL26, UFD1, KIF20A, GRAMD1A, AKT2, KLC2, AGAP3, BSCL2, ATP2B4, PSAT1, SULT1A3, SELENOH, CCDC106, SLAMF9, TIMM21, ZFYVE19, SLC29A2, PEX1, NAGK, NUMA1, TBC1D20, TM6SF1, POLR1C, DDX5, TMC8, DNMT1, NAGPA, GPAT4, PKM, TKT, E4F1, MAPRE1, ANKS3, GCLC, UBXN6, MYL4, SET, DAP3, LOXL3, SPG11, NBPF11, CENPC, UBE2Q1, ZSWIM8, DPEP2, COX6B2, FCHSD1, B4GALT2, ACP4, KLHDC8B, IARS1, RBM17, TPM2, RPA1, TTLL3, PLK3, TTN, PTPN18, EEF2, DDX18, BST2, UQCRH, XYLT2, UBE2J2, SCML2, ANKLE2, ATP13A3, MTA1, KAT8, SPIDR, OSGEPL1, RPL18, GMPPA, RHBDD3, DHDDS, HNRNPM, LST1, EML2, UBL5, DPH7, MBOAT2, MCRS1, CPAP, OSBPL9, HSP90AA1, IFITM1, RASGRP4, ANO7, PLCB2, CHTF18, ZFP90, CAPZA1, MTF2, LMO2, RPAIN, DVL3, FANCI, TGM2, NPDC1, CASP4, GTPBP2, SMC4, RB1CC1, TRIT1, CCNF, P2RX6, CNPY3, SGSM2, VSIG10L, XPO5, PHF8, EIF3B, MRFAP1L1, THOC2, MRPS34, GALNT12, SUN2, TMEM147, TIMM44, PRR14, VCL, NCKAP1L, USP21, TMEM126B, MARK3, WRAP73, GBA2, CACNA1C, SPC24, CTNND1, SLC35H1, ANAPC2, ZP3, ARHGAP4, WDR90, RDH10, NELFB, BRD9, RBM23, PPP2R2D, OCRL, CCNL1, ATG4B, PRG2, KIF15, MINK1, NAA20, AVPR2, LIMS1, PPIH, FBXW9, UGGT1, CENPU, TEDC2, RBM6, EBNA1BP2, NAPRT, ADGRE5, SLC25A28, MPP1, PSMC4, ATG9A, EXOC7, ECHS1, NTRK1, TRIM33, PANK4, RYK, GPHRA, VDAC3, CD164, RELT, MRPS12, COL18A1, MOGS, EIF3G, PPOX, CNOT7, TMED1, MTX1, CCT6A, RASAL3, BTN3A2, C1QTNF12, BUD23, IST1, PTK2B, TPCN1, DROSHA, CARS2, IDE, GOLGA8A, ARFGAP1, AKR1C1, AZU1, RPL7A, ACTR6, PPARD, TAF15, RHOA, CKS2, CCDC174, TNFRSF14, TPP2, SYVN1, HADHA, ZUP1, NR1H2, RSKR, SLC35B1, METTL23, FUT1, IRF3, SLC35F5, ZNF592, ASCC2, MIEN1, SS18, TP53, ABCD4, SERPINB6, UBXN4, MIGA2, PHF10, PFDN6, RHBDD2, TMEM150A, SHMT2, SNX5, CEP104, CNOT10, EIF5B, RPS14, ACTL6A, TRA2A, ABCF1, RNF167, GLOD4, ERG, DDX3Y, NUCB1, CDC50A, ZNF688, UBN1, NONO, C5orf34, CCNE1, RPE, NOC3L, PDPR, UBE2J1, WDR77, CRTC3, RACK1, ARHGEF19, ALAS1, PRKCSH, FASTK, ZC3H8, CCNB1, CIZ1, CRYZL1, MTCL1, MYH10, OGFOD2, TMEM44, METTL22, SERF2, DNAJA3, CNIH4, WDR45B, INPP5D, VPS35L, CHD5, XPO7, ABTB1, DHX9, HM13, TBC1D10C, BTN2A2, RPL22L1, SLC24A1, PIP4K2C, FBH1, BRD7, LTBP4, KIAA0319L, PCGF1, NAT10, EMC9, RTF1, CDC123, UBXN1, CNOT12, CIC, AP3D1, TRAPPC2L, SLC75A1, CDC27, MGAT4B, SH3GLB1, RSAD1, NAP1L4, CENPT, PPP5C, HDC, SMYD5, ANKLE1, FCHO1, LAMTOR1, PEX16, RHBDF2, TRAF5, SLC16A11, ZNF333, RAPGEF2, MLXIP, DALRD3, NAPA, CSK, CHKB, BRICD5, TMEM14B, BRD1, GPBP1, TPSG1, ATG2A, SHMT1, NOL11, SCAP, IFITM2, PARP1, F2RL3, SETD5, NUTM2D, SHFL, RBM39, DSN1, ITPRID2, DONSON, URI1, FYRD1, SLC35B3, ORC3, MFSD12, CCZ1B, FBXO43, ATP11B, PYGB, DHRS4L2, COLGALT1, ILKAP, VPS39, NAE1, RYBP, SRP9, SEH1L, SMG1, ITGAL, ATP5F1A, E2F4, ACADVL, DOCK8, GMFG, GRAMD4, DDX49, ICAM5, LMBR1L, ACTR1B, TSEN54, AUP1, HSPD1, POMT1, ZNF518A, NAA60, ANKRD13D, SLC43A3, ESYT1, UROD, CES3, ABTB2, KTN1, ITFG2, DDX42, EIF3I, NACC1, REXO5, CDC37, ZRANB2, DEPDC5, RPL4, MAP3K4, CPXM1, FHOD1, SERPINB1, RPUSD4, CNNM3, GRN, GOLGA8O, TALDO1, SCAMP3, FBXO9, ZNF7, ARHGDIA, RAF1, REXO2, ATAD3B, SPN, ILF2, CTNS, GABRE, NEMP1, RPS27, CCDC28A, UTP15, ACTB, ATAD5, SLC29A1, GART, SLC27A3, LTA4H, VPS29, SCNM1, RPL7L1, KIF23, TPSAB1, SNRNP200, RNF44, PGAP6, ZNF439, RNF121, PCTP, EMILIN1, SLC38A2, NADK, ABHD11, MYL6B, ERAL1, ASXL1, ATG16L1, ACAP3, TUBGCP2, DAGLB, ALG3, EXOC3, PRPSAP1, MDM4, YARS1, KCNN4, USP10, OSGEP, EIF2S3, ALYREF, TICRR, ATP8B2, ZDHHC16, RPL7, NDUFB4, TINF2, MADD, EXOSC2, ABCA7, NCBP2, CYP4F12, FBRS, NAPSA, ANPEP, TRPC4AP, KLHL6, FANCG, RIOK3, SYNE2, EIF3K, ASPDH, YIF1A, LEPR, TRPT1, MTSS1, FAN1, ARL6IP4, KCTD13, CLCN6, IPO9, CMAS, CSTF1, VPS28, IGF2BP3, GAK, PHB2, GTPBP3, NBPF12, HSP90AB1, KLHL17, MYCBP, TMOD4, NBPF8, UXT, FYN, YDJC, TSPAN32, CDAN1, DTX3L, ESAM, CLK4, ATG12, DNAJC21, EIF3M, TRIO, FXR1, CD47, CTSB, FCGR2B, DCAF15, KIFC1, ARID4B, ZKSCAN8, SFSWAP, NUF2, MORC3, RER1, ATF2, PARP4, ATP2A2, CHMP2A, SCRIB, ARFIP2, HARS1, TSC2, R3HDM4, TEX2, ESPL1, AGRN, AP4S1, KMT2E, TTF2, KATNBL1, GLG1, TRIM65, RCC2, CAMTA2, DLG4, LTV1, DYNLT5, RABL6, SLC25A45, CUEDC2, KCNAB2, UBE2S, PPFIA3, TEPSIN, STK38, SGF29, MYB, KDM1A, GMIP, MRPL18, ZDHHC8, RNF114, OTUD5, JAG1, DEPDC1, MCM3AP, CTC1, ITGA6, FANCE, DGKQ, WDR91, AKAP9, SIGMAR1, MRFAP1, CIAPIN1, ACAA1, SRGAP2, SLC68A1, RABEP2, TROAP, BTBD2, LUC7L2, SLC2A1, WRNIP1, TRIM46, CLUH, KIAA1191, PLXND1, UQCRB, PHF19, NOL8, SHC1, FUS, AP2A1, FDPS, DDX17, PRKDC, MRPS15, SLC25A6, SRSF7, FRMD8, CZIB, MBD6, SLC12A9, EPS15, MAPK14, KANSL2, PCF11, HSD17B8, NRDC, HDLBP, ITGA2B, CRY1, TMTC4, ZNF696, USP15, DDX24, ADAMTSL5, AKR1A1, MRPS11, TNFRSF25, ITGA5, PPIL2, PCID2, GGNBP2, IL3RA, MVK, FAM151A, RAB6B, MYRF, SMURF1, E2F1, ASAP1, CDK2AP2, MYO9B, RPLP0, PYROXD2, APBA3, SPDYC, RETSAT, OS9, CAD, EME2, CCDC24, RPL22, ATF6B, ERCC2, BTNL9, FOXRED1, ANKRD10, NUP42, HNRNPH1, MYL6, RPS18, CDCA3, NMU, CPLANE2, TRAPPC6A, ADA, KCNH2, MAZ, MYEF2, ACD, SNX1, HMX3, HMMR, NCBP1, ZNF207, PTOV1, DNAAF3, PRKRA, FADS1, PUS1, MAGED2, WDR45, MSI2, TMCO6, ZNF320, SORBS3, FCER1G, SLC10A3, IL9R, XPOT, STOML2, AP2A2, GIGYF1, TMEM150B, PLTP, GTF2I, RNF32, PCSK9, AP3M2, DNHD1, CHAD, TMEM181, MOSPD3, SHKBP1, EXOSC8, FARSA, CBS, NSUN2, RRP1, PAXBP1, HDAC7, EXOSC9, MOV10, PSMG1, SLC30A5, HBG1, MAEA, TXNIP, CAPN15, KPNA2, PSME2, RPS13, ACSS2, HMGB3, CCDC12, NEURL4, TIA1, RALGAPB, IVNS1ABP, IZUMO4, DNAJC13, MIIP, AFMID, ZFYVE27, SDCBP, STK32C, GATA2, STRIP1, RIPK3, PTH2R, TPCN2, HSH2D, DPP7, ARAF, MAPK15, NHLRC3, LARP7, MARCHF6, NAT9, XRCC5, WSB1, CASC3, SLTM, PTPN23, SMARCD2, TPP1, UNC50, NUP188, HEMK1, ASIC3, SP110, HMGB2, SLC12A6, ATP2A3, SF3A1, POR, GPAA1, STAB1, RNH1, INTS11, MNMIP1, INPPL1, ATIC, PIAS2, VAMP3, PPIA, DKC1, SETD1B, ATP6AP1, CAB39, ABHD8, UBP1, TMEM184B, HNRNPL, SLC25A12, STK17A, MFNG, MYO1G, DDX55, PPP2R5B, HMG20B, NME4, HDHD5, MICAL1, TRA2B, SLC17A9, PFKFB2, SKP1, RRP9, TMEM258, OLA1, SLC25A30, EMSY, GDI1, AKIRIN2, PLCB3, TM7SF3, IRAG2, SRPRA, SF3B2, SRSF6, CD84, NBEAL2, RNF34, TBC1D9B, ZNF512B, CAMLG, CDK10, FZR1, PSMD2, PSMA4, EIF2B4, IFRD1, UTP11, SP140L, WBP1, ZDHHC14, TCP1, MSTO1, UBB, TCF25, EIF4G1, DERL1, CCT7, RAD54L, UPF1, RNASEH2A, PEAR1, RCL1, FUZ, RPUSD3, HSPG2, LRSAM1, TRNT1, EIF3C, DBN1, DEDD, PWP1, NBPF1, RPL28, SCPEP1, ZNF541, RPS11, THAP2, RMDN1, U2AF2, RPL3, GOLGA1, CEP250, EDRF1, RPS6KB2, DELE1, KCMF1, RMDN3, PSMD6, CRTC2, CSAD, SLC35A1, TMEM41B, BRMS1, WDR27, VPS35, CCDC78, POLR3GL, MVB12A, ACOT9, PRKAG1, GFM2, PAFAH1B3, NR2C2AP, B9D2, RAB5IF, MLLT3, PPP2R1A, ANAPC5, ACAD9, MYBBP1A, HEATR3, RBM25, CHAF1B, DPH2, RECQL5, TCERG1, CD36, POC1A, BSDC1, RNF220, CCDC136, CLK3, RBCK1, ZBTB48, CIAO1, ATAD3A, CCAR1, GAPDH, PTCD3, CNEP1R1, ZDHHC13, MAMDC4, TTC31, CMIP, PTPN22, RBM5, SREK1, DIMT1, TOMM70, TM7SF2, HNRNPA3, OVCA2, BMP1, BUB1B, C17orf107, DNAJC6, GRIPAP1, TAF1C, HDAC3, SPTAN1, CFAP410, BBS4, CIP2A, ZMYM6, WDR81, GPR137, RPL11, HGS, HGH1, PCYT1A, HNRNPUL1, BTN3A1, HMGN3, PCNP, GOLGA6L7, CD109, NCSTN, GGCX, YWHAB, MRPL52, ADAT2, IDI1, TTLL12, ZNF226, FGFR3, RPS12, HNRNPU, RINT1, SNRPA1, FLII, CFL1, ELOVL1, WAC, ENTPD6, AHCYL1, ZGRF1, CALCOCO2, PMPCA, STXBP5, TARS1, DPH1, CACNA1H, MCMBP, GATD1, PCSK4, SKIC3, ARHGEF11, IDUA, RPL10A, DNM1, ZNF79, RBBP4, MTRF1, IK, SLX4, CARD8, PTGES2, PANK2, CEP70, TWF1, NOP2, STK11, CDC42SE1, CRELD1, PCGF2, RPS8, SOS1, GEMIN8, UBXN11, ZNF446, SLC40A1, MS4A4E, LIG1, GTSE1, SEMA4D, TCEA2, TNIP2, FSTL3, WASHC5, CCDC134, ARL16, NIPSNAP3A, HRAS, FMNL1, VPS26C, VPS54, PAAF1, ANAPC7, PAK1IP1, STARD8, PARP10, MLX, KMT2D, PRKAB1, ADD1, MFGE8, ERF, HNRNPAB, CDC16, ARHGAP9, RMP64, EIF3A, CEP68, IP6K2, FOXM1, IFT27, BCLAF1, CPSF1, RFC5, SIN3B, ACP1, RNF123, TNK2, GSTP1, TMUB2, LSR, COQ9, XPO1, TARBP2, TRIM25, MPHOSPH8, CLCN7, IL2RG, MED8, MTHFR, EED, COPA, SH3GLB2, DENND3, POMT2, DIP2A, PDCD4, DEF6, ADAM15, MYNN, ECH1, NLRC3, SART3, NELFCD, DHX30, SOD1, MTMR14, TRAPPC2, ARPC3, JKAMP, POLR2E, CEMIP2, AMPD2, PPP4R3A, CEP43, C20orf96, ANKRD36, HACL2, MAPK8, EIF4G2, POLE, PEX6, SYNGR2, PSMA1, NFE2, MPI, ZNF3, SRI, ULK1, METTL5, GSTM4, MBD1, PIDD1, PHC1, CACNB3, COL23A1, NOP56, EIF4A2, APEH, ACACB, CDHR5, ARRB2, ASMTL, ZNF692, SLC38A10, HMGN1, UBA7, PRPF38B, FCER1A, MAPK11, ANKFY1, RPL10, ENOSF1, TFRC, GDPD5, DYNC1LI2, TRAF3IP3, MAPK1, CAPZB, LAT, MAN2A2, CCNT2, ADRM1, BZW2, MSH6, MICAL2, IL1B, NME3, HPS4, RHPN1, ARAP1, ANXA1, KAZN, MIB2, GRTP1, HSF2BP, SEC61B, MOB2, RAB8A, RABL2B, TPD52L2, PGM3, SAP30BP, KIZ, TANGO2, POMGNT1, ATP6V0A2, PSD4, MEN1, DDB1, CLEC2D, ST6GALNAC1, FAHD2A, UQCRQ, EPS8L1, BAZ2A, CENPM, PLXNC1, SURF1, DLGAP4, PPP1R8, WARS1, SBF1, ATOSB, ELMO3, SKIC8, ATP7B, CHMP5, TRIM41, GPN2, CROCC, GATD3, GNLY, MAF1, MCOLN1, STX4, CDC45, CDK11A, CDC25B, MKNK2, PTGES3, FXR2, APC2, SLC35E2B, RANGAP1, AFDN, RDH11, GOLGA7, TSC1, RPL35A, GOLGA8R, TSNAXIP1, GLB1L2, UBQLN1, LSG1, TUBGCP3, MORC2, TRMU, CENPF, ASAH1, TFR2, NUDT8, SLC8B1, CDYL, ZNF738, FASTKD4, STAT5B, QRSL1, KSR1, NOAZFP, CAMKK2, AP1S2, POFUT1, VPS37A, LMF2, PA2G4, OSCAR, GSS, ADCY7, YTHDC2, APOE, YKT6, IFNAR1, FLOT2, CHD8, HECTD3, RANBP17, ABCC10, PSME4, MIS18BP1, EMC1, TCFL5, ALAD, METTL3, KHSRP, MROH1, GPS1, CCNL2, PTPN1, QTRT1, VASP, RABGGTA, SIGLEC10, JMJD4, IDH3G, UBE2C, ASB6, POLG, TESC, SLC18A2, ACOX1, GEN1, MACROH2A1, SRP72, P2RX4, ZNF789, LGALS9, XPNPEP1, SLC2A4RG, PHKA1, PYGL, NPTN, ID2, BMP2K, ZPR1, ATP1A1, KDM6B, FBXL6, ARRDC1, HCLS1, SAMHD1, NCOR2, SLC25A19, AKT1S1, NFKB2, USP7, RAVER1, TRMT2A, FLNA, LPCAT3, KMT2B, DCTN1, BTN2A1, NDRG2, ARHGEF2, ZFC3H1, ACTG1, MXD3, PCK2, NASP, RASA1, TAF11, PABPC1, PDLIM7, GOSR1, SLC34A3, JAK3, RAB34, GIT1, MAPK8IP3, VPS37C, EXOSC10, CRIP2, LAT2, XPO4, FGD3, RRBP1, DENND5A, SLC9A5, CEP78, HMGCR, SH2B3, SRRD, TNPO2, RPS15A, SLC37A1, GTF3A, PRPF40A, PSMD13, HNRNPH3, PISD, RHBDD1, DDOST, CTSH, ELOF1, TYK2, CHD3, STMN1, ZDHHC18, PLXNB3, ATP13A2, ZNF317, MAP4, ARHGAP21, SULT1A2, SNRNP70, PHPT1, CR1, PRKAA1, HDAC10, CEP164, BYSL, VEGFA, ACAD8, IRF5, KPNB1, U2AF1, PLXNA3, STAT2, SLC66A1, THOC6, MCM8, TPX2, EIF2D, RPL12, MPV17, NUTM2A, NUP210, ANKRD46, RBPMS2, LGALS8, ARF6, PFDN5, ANKRD36C, ARFGAP2, PDCD5, CPSF7, LMAN1, UAP1L1, CCT8, INSIG1, TRIP13, NT5DC2, TMEM39A, HMGCS1, DOK1, TCF4, ATG16L2, NDUFA2, PCNA, WDR11, MCM3, EIF4ENIF1, ATP2C1, TTC17, IPO13, SLC12A7, INPP5B, TAF1D, RPL6, NUDT17, NSMF, DPY19L3, YPEL3, M6PR, PAQR6
